Paper: PMC12812016
Source: Rummagene, which extracts columns of genes from supplementary tables. Genes are given as human symbols even where the study used another organism, and not in the table's order.

Column: CAAC-76-0.nxml-TABLE_1-Gene
Genes (6): PIK3CA, ERBB3, FBXW7, TP53, CCNE1, NOTCH1
